Source: Rummagene, which extracts columns of genes from supplementary tables. Genes are given as human symbols even where the study used another organism, and not in the table's order.

Genes (55): AEN AP1S2 ARFIP1 ARL8B ASB6 C18orf54 C1orf52 CCDC25 CHEK1 CHTF8 CIRBP COG8 DELE1 DHX33 DUT EXOC7 FBXL15 FBXO44 FBXW11 FYRD1 GCNT2 GNAI2 HSPA14 ICMT KHDC4 KIAA1191 KLHDC2 LTA4H MARVELD3 MIGA2 MPZL1 MTRR NDUFA11 NECTIN1 NUP50 NXF1 PCNP PRMT2 RAD1 RBMXL1 REPIN1 RHBDD2 RSU1 SEC22C SF3B1 SLC25A1 SPP1 SSU72 STMN1 TSEN15 UBXN4 UQCRFS1 ZBED1 ZNF480 ZRANB2
Column: js4c00119_si_002.xlsx-Supplemental_Table_S1-Unnamed_4; js4c00119_si_002.xlsx-Supplemental_Table_S2-Unnamed_1

Paper: PMC11544703
